Paper: PMC4035721
Source: Rummagene, which extracts columns of genes from supplementary tables. Genes are given as human symbols even where the study used another organism, and not in the table's order.

Column: tp201429a.nxml--Genesymbol_name
Genes (8): DRD2, GNAI1, GRM3, MBP, MOBP, MOG, RXRG, SNCA

Column: tp201429a.nxml--Gene_SNPs
Genes (11): DRD2, GFAP, GNAI1, GRM3, MBP, MOBP, MOG, RXRG, SNCA, SYT1, TIMP2
